Paper: PMC11524841
Gene lists read by software from the paper's tables and supplementary files (Rummagene). Names were converted to human gene symbols, whatever the organism studied; row order is not kept.

Column: fimmu-15-1408974.nxml-Table_2-gene
Genes (11): PSAP, OASL, SLC22A15, DENND3, SPI1, HLA-A, GBP2, P2RY12, HOXA1, HLA-F, CLIC3
